Paper: PMC9912588
Source: Rummagene, which extracts columns of genes from supplementary tables. Genes are given as human symbols even where the study used another organism, and not in the table's order.

Column: 40246_2023_457_MOESM2_ESM.xlsx-Table_S1-Primer名称
Caption: for target mRNA was designed and synthesized by Sangon Biotech (Shanghai, China) (Additional file **2**)  Additional file 2. Table S1. The primer sequences for target mRNA. Table S2. The baseline information of included individuals in four GEO cohorts. Table S3. Correlation analysis of the 24 RNA methylation regulators. Table S4. Immune cell infiltration characteristics of diabetic nephropathy samples in eight GEO cohorts. Table S5. Enrichment score of immune reaction pathways in four GEO cohorts. Table S6. Enrichment score of HLA gene set in four GEO cohorts. Table S7. Differentially expressed genes between Subtype_1, Subtype_2, and Subtype_3. Table S8. The univariate logistic regression analysis to identified the risk genes of diabetic nephropathy. Table S9. Samples clustering in four GEO cohorts
Genes (5): ADAR, DNMT1, METTL3, WTAP, YTHDC1

Column: 40246_2023_457_MOESM2_ESM.xlsx-Table_S2-ID
Genes (37): ADAR, ADARB1, ADARB2, ALKBH1, CBLL1, CFI, CLP1, CPSF1, CPSF4, CSTF1, CSTF2, CSTF3, DNMT1, DNMT3A, DNMT3B, FMR1, FTO, HNRNPA2B1, IGF2BP1, IGF2BP2, IGF2BP3, LRPPRC, METTL3, NUDT21, PCF11, RBM15, RBM15B, RRP8, TRDMT1, TRMT61A, TRMT61B, WTAP, YTHDC1, YTHDC2, YTHDF1, YTHDF3, ZC3H13

Column: 40246_2023_457_MOESM2_ESM.xlsx-Table_S3-Unnamed_0
Genes (24): ADAR, ADARB1, ADARB2, CBLL1, CFI, CLP1, CPSF1, CPSF4, CSTF1, CSTF2, DNMT1, DNMT3A, DNMT3B, FMR1, FTO, HNRNPA2B1, IGF2BP3, METTL3, PCF11, RBM15, RRP8, TRMT61B, YTHDC1, ZC3H13

Column: 40246_2023_457_MOESM2_ESM.xlsx-Table_S7-ID
Genes (27): ABCA8, ADH1B, BLNK, C1QA, C1QB, C3, CCL19, CD163, CLU, COL15A1, COL6A3, CPVL, CXCL12, CYP4B1, IRF8, KRT19, LUM, MEST, MS4A4A, MS4A6A, RNASE6, S100A2, SERPINE2, SERPINF1, THBS2, TYROBP, VSIG4

Column: 40246_2023_457_MOESM2_ESM.xlsx-Table_S8-gene
Genes (51): ABCA8, ADAR, ADARB1, ADARB2, ADH1B, BLNK, C1QA, C1QB, C3, CBLL1, CCL19, CD163, CFI, CLP1, CLU, COL15A1, COL6A3, CPSF1, CPSF4, CPVL, CSTF1, CSTF2, CXCL12, CYP4B1, DNMT1, DNMT3A, DNMT3B, FMR1, FTO, HNRNPA2B1, IGFBP3, IRF8, KRT19, LUM, MEST, METTL3, MS4A4A, MS4A6A, PCF11, RBM15, RNASE6, RRP8, S100A2, SERPINE2, SERPINF1, THBS2, TRMT61B, TYROBP, VSIG4, YTHDC1, ZC3H13
